Gene lists read by software from the paper's tables and supplementary files (Rummagene). Names were converted to human gene symbols, whatever the organism studied; row order is not kept.

Genes (145): FHL2, CA6, ZBTB5, UCHL3, ZNF580, SLC37A1, NPNT, FBLN1, SPRR1A, CNOT1, NXT1, RLBP1, CR2, EHBP1, DYNC1H1, VIP, CYB5A, CPNE6, PHYH, HOMER3, NR5A1, CCDC107, PKD1, UBL7, SEC24A, FANCD2, FKBP8, ZRANB2, NFX1, EFNB3, PAX6, PRAF2, FMN1, MAPKAP1, ZNHIT3, SKIC2, CDH6, MAPK1, SNAP25, HMG20A, EEF1A2, RAP1GAP, GHRH, SCN1B, LAT, GFI1, CADM4, RAMP2, MITF, KRT27, S100Z, AMPH, LATS1, PVR, INS, VSX2, XPO5, DENR, COPS6, RPP25, PIP5K1C, PLIN3, PDCD6IP, PML, NID1, ZNF91, SNRNP40, APH1A, FBXL12, WASL, GTF2F1, PEX14, NOSTRIN, ZNF174, PSMC4, GOLGA7, ATXN7L3, RPP40, RPL21, SYTL2, OAZ3, TP63, SOX17, PLK2, MUC16, UBE2N, POMP, GCC1, GBF1, MLLT1, PBXIP1, HOOK3, LINGO1, APP, EIF1AD, CDKN2AIP, NR1H4, PRPH, AP3S2, SAT1, TGFBR2, CCL7, GTF2E2, TOB1, ANXA7, CSNK1G3, STEAP3, ST13, S1PR5, ANKS3, NAA15, RECK, TWIST2, SYNJ2BP, HOXC4, TIMM17B, EID1, KIF5A, JMJD1C, TBR1, ETS1, CHIC2, ESRRA, SNCAIP, SLC16A2, SERTAD1, PSMA4, CCNO, VLDLR, ATP6AP1, MAPK8IP1, BNC2, AURKC, ABCB11, KIF15, BRSK2, COL14A1, SNX24, PDE4DIP, RECQL, RAB3GAP2, FKBP1B, POLR2L, F2RL2, ZBTB38
Column: 41408_2025_1230_MOESM1_ESM.docx-3-Gene

Genes (5): POU2F3, IFNA5, FPR1, LRP2, RAB11FIP1
Column: 41408_2025_1230_MOESM1_ESM.docx-4-Gene

Paper: PMC11842801
